Paper: PMC12079098
Source: Rummagene, which extracts columns of genes from supplementary tables. Genes are given as human symbols even where the study used another organism, and not in the table's order.

Column: ccr-24-3660_supplemental_table_1_suppst1.docx-0-Gene_Name
Genes (10): AR, AURKA, CHGA, FOXA2, GAPDH, KRT5, KRT8, MYCN, SYP, TP63
